Source: Rummagene, which extracts columns of genes from supplementary tables. Genes are given as human symbols even where the study used another organism, and not in the table's order.

Genes (5): AJAP1, ITGAL, KPNA4, MPPED2, RPS6KA2
Column: v1.xml-Table_2-Gene_of_interest

Paper: PMC4043868
